Paper: PMC4550433
Source: Rummagene, which extracts columns of genes from supplementary tables. Genes are given as human symbols even where the study used another organism, and not in the table's order.

Column: pone.0134923.s001.doc-0-Unnamed_0
Caption: (**S1 Table**)  Associations (P<1x10-4) for binary GWAS for triglyceride.(DOC)  Click here for additional data file
Genes (39): ABCG1, ABHD4, ADGRG1, BCL11A, C1orf146, CDH6, CDYL, CSMD1, CXCL14, DCC, EDNRA, FDX1, FHIT, FRG1, GALNT2, GFI1, HAND1, IL1R2, KITLG, KLF6, NALF1, NEGR1, NEK6, NXPE1, PABPC4L, PCLO, PDE7A, PLEKHA7, PRKCE, PTPRZ1, RAB38, RELN, RGPD3, RPAP2, SCFD2, SEC23A, SLC9A2, ST6GAL2, TOM1L1

Column: pone.0134923.s003.doc-0-GO0009110
Caption: (**S3 Table**)  Genes in triglyceride-related pathways.(DOC)  Click here for additional data file
Genes (19): AKR1A1, CYP27B1, DHRS9, G6PD, KYNU, ME1, MMAB, NADSYN1, NAMPT, NMNAT1, NMNAT2, NMNAT3, NMRK1, NMRK2, PDXK, PNPO, PSAT1, QPRT, RFK

Column: pone.0134923.s003.doc-0-GO0051320; pone.0134923.s003.doc-0-GO0051320_1
Caption: (**S3 Table**)  Genes in triglyceride-related pathways.(DOC)  Click here for additional data file
Genes (14): APBB1, APBB2, BCL6, BRCA2, CDK2AP1, CDT1, CHMP1A, DDX11, GAS1, MYO16, POLA1, POLD1, RCC1, TIPIN

Column: pone.0134923.s003.doc-0-GO0016447
Caption: (**S3 Table**)  Genes in triglyceride-related pathways.(DOC)  Click here for additional data file
Genes (24): BCL6, CD28, CD40LG, ERCC1, EXO1, FOXP1, HSPD1, IFNG, IL10, IL2, IL27RA, IL4, LIG4, MLH1, MSH2, MSH3, MSH6, NBN, STAT6, SWAP70, TBX21, TGFB1, TNFSF13, XRCC4

Column: pone.0134923.s003.doc-1-GO0007346
Caption: (**S3 Table**)  Genes in triglyceride-related pathways.(DOC)  Click here for additional data file
Genes (56): AFAP1L2, APBB1, APBB2, ATM, BCL6, BLM, BRCA2, BRSK1, BUB1, BUB1B, BUB3, CCNA2, CDC123, CDC25C, CDC6, CDK10, CDK2, CDKN2B, CDT1, CENPF, CHFR, CHMP1A, DGKZ, DLG1, FBXO5, FOXG1, FOXO4, GAS1, GML, GTSE1, HUS1, KNTC1, MAD1L1, MAD2L1, MAD2L2, MAEA, MDM2, MTBP, MYO16, NAE1, NBN, RAD17, RBM38, RCC1, RINT1, RPRM, TERF1, TGFB1, TMEM8B, TP53, TRIAP1, TRRAP, TTK, ZW10, ZWILCH, ZWINT

Column: pone.0134923.s003.doc-1-GO0022618
Caption: (**S3 Table**)  Genes in triglyceride-related pathways.(DOC)  Click here for additional data file
Genes (45): ATXN2, BMS1, CELF1, CELF2, CRNKL1, DDX1, DDX20, DDX23, DICER1, EIF2A, EIF2AK1, EIF2AK3, EIF2S1, EIF6, GEMIN6, MBNL1, NIP7, NPM1, PRPF31, PRPF6, RPS14, SCAF11, SF1, SF3A1, SF3A2, SF3A3, SFSWAP, SLU7, SMN1, SMNDC1, SNRNP200, SNRPD1, SNRPD2, SNRPE, SNRPG, SRPK2, SRSF10, SRSF5, SRSF6, SRSF9, TNF, TSR1, TXNL4A, USP39, VCX

Column: pone.0134923.s003.doc-1-GO0002460
Caption: (**S3 Table**)  Genes in triglyceride-related pathways.(DOC)  Click here for additional data file
Genes (61): BCL10, BCL3, BCL6, C3, CD27, CD28, CD40LG, CD74, CD80, CD86, CD8A, EBI3, ERCC1, EXO1, FCER1A, FCER1G, FOXJ1, FOXP3, GNL1, HLA-DMA, HSPD1, IFNG, IL10, IL12B, IL18, IL18BP, IL2, IL27, IL27RA, IL4, IL6, IRF7, LIG4, LY9, MALT1, MAP3K7, MLH1, MSH2, MSH6, MYD88, NBN, NFKB2, PRKCD, RARA, RBM24, RBM4, RELB, SLA2, SOCS5, SPN, STAT6, SWAP70, TBX21, TGFB1, TLR4, TLR6, TLR8, TNFSF13, TNFSF13B, TRAF2, TRAF6

Column: pone.0134923.s003.doc-1-GO0005178
Caption: (**S3 Table**)  Genes in triglyceride-related pathways.(DOC)  Click here for additional data file
Genes (48): ACTN1, ACTN2, ACTN3, ACTN4, ADAM10, ADAM11, ADAM2, ADAM22, ADAM23, ADAM9, ADAMDEC1, ADAMTS13, ADAMTS5, ADAMTS8, ANGPTL3, CCN2, COL16A1, COL3A1, COL4A3, DMP1, DST, ECM2, EDIL3, EGFL6, ERBIN, FBLN5, FCER2, GPNMB, ICAM2, ICAM3, ICAM4, ITGA5, ITGB1, ITGB3, ITGB5, ITGB6, LAMA5, LTBP4, NISCH, NPNT, SYK, TGFBI, THY1, TIMP2, TNN, TNXB, VCAM1, VWF

Column: pone.0134923.s003.doc-1-GO0002449
Caption: (**S3 Table**)  Genes in triglyceride-related pathways.(DOC)  Click here for additional data file
Genes (49): BCL10, BCL6, C3, CADM1, CD27, CD28, CD40LG, CD74, CD8A, CRTAM, ERCC1, EXO1, FCER1A, FCER1G, FOXJ1, FOXP3, GNL1, HLA-DMA, HSPD1, IFNG, IL10, IL12A, IL12B, IL2, IL27RA, IL4, IRF7, LIG4, LY9, MALT1, MAP3K7, MLH1, MSH2, MSH6, MYD88, NBN, PRKCD, RBM24, RBM4, SLA2, SPN, STAT6, SWAP70, TBX21, TGFB1, TLR8, TNFSF13, TRAF2, TRAF6
